Paper: PMC8705090
Gene lists read by software from the paper's tables and supplementary files (Rummagene). Names were converted to human gene symbols, whatever the organism studied; row order is not kept.

Column: life-11-01391.nxml--Unnamed_5
Genes (9): ELMOD1, LBH, ATP1A2, GABRB2, MYCN, FUT9, EYA4, HMCN1, RTKN2
